Paper: PMC7904089
Gene lists read by software from the paper's tables and supplementary files (Rummagene). Names were converted to human gene symbols, whatever the organism studied; row order is not kept.

Column: v1.xml-Table_1-Gene_Symbol
Genes (9): CDH11 SRC MCAM FAT1 CD82 TSHR MMP11 CHD4 TCF20
